Paper: PMC11372719
Source: Rummagene, which extracts columns of genes from supplementary tables. Genes are given as human symbols even where the study used another organism, and not in the table's order.

Column: mmc1.docx-0-miR_and_snRNA_human
Genes (9): AKR1C3, EGFL7, G6PD, GAPDH, NFE2L2, NQO1, PIK3R2, SETD5, TKT
